Paper: PMC8088956
Gene lists read by software from the paper's tables and supplementary files (Rummagene). Names were converted to human gene symbols, whatever the organism studied; row order is not kept.

Column: CAS-112-1695.nxml--Kinase_name
Caption: many protein kinases have been reported to modulate the WCS at various levels (Table **1**)  Kinases that modulate the Wnt/β‐catenin signalingGSK3βCK1CK2CDK1CDK14MetEGFRNEK2PAK4SrcTAK1SIK1FAKROR2
Genes (8): PTK2 CDK14 EGFR PAK4 ROR2 SIK1 CDK1 NEK2
